Gene lists read by software from the paper's tables and supplementary files (Rummagene). Names were converted to human gene symbols, whatever the organism studied; row order is not kept.

Genes (10): EVI5L, GIMAP7, IL23R, NOD2, OR2AT4, RASD2, SLC44A4, SLCO2B1, TIFA, VSX2
Column: v1.xml-Table_1-Gene

Paper: PMC7531765
